Paper: PMC9332102
Source: Rummagene, which extracts columns of genes from supplementary tables. Genes are given as human symbols even where the study used another organism, and not in the table's order.

Column: molecules-27-04682.nxml--Protein_Stereoisomer
Caption: in the metabolism of xenobiotic and respectively to the plasma proteins are shown in **Table 7**  Interaction energies (ΔG) between the stereoisomers of difenoconazole and human cytochromes (CYP), human serum albumin (HSA), α-1-acid glycoprotein (AGP). For comparative reasons, this table also contains the interacting energies obtained for the docking of the ligands that are present in the crystallographic structures of the investigated proteins: 2-phenyl-4h-benzo[h]chromen-4-one for CYP1A2, S-warfarin for CYP2C9, 4-hydroxy-3,5-dimethylphenyl)(2-methyl-1-benzofuran-3-yl)methanone for CYP2C19, quinine for CYP2D6, metyrapone for CYP3A4, (2R)-2,3-dihydroxypropyl acetate for alpha-1-acid glycoprotein, and diclofenac for human serum albuminLigand in Crystallographic StructureCYP1A2CYP2C19CYP2C9CYP2D6CYP3A4HSAAGP
Genes (7): ALB, ATP5MK, CYP1A2, CYP2C19, CYP2C9, CYP2D6, CYP3A4
